Gene lists read by software from the paper's tables and supplementary files (Rummagene). Names were converted to human gene symbols, whatever the organism studied; row order is not kept.

Genes (222): ALDH4A1 DHCR24 NDUFA10 B4GALT1 GNPAT ABCD3 ALB ETFDH ACOX1 HSD17B10 DNAJC5 NDUFS6 LRPPRC SUCLG1 ALDOB PC DBH CLN3 PPT1 MMUT PYCR1 PRODH AUH ATP7A PDX1 SLC25A12 DARS2 APOA1 CTSA PNLIP ITPA AIFM1 GSS HAL GRHPR ALDH3A2 HSD17B4 FTCD OGDH PNPO MLYCD MAN2B1 GHR PHGDH AGXT PFKM APRT APOC2 PHYH ABCG2 SLC7A9 GNS FBP1 SAMHD1 ACADS ALDH6A1 CLPS ACADM IDH2 SUCLA2 ACADVL PTS PGM1 GLUL ALAS2 ABCG5 OPA1 NDUFS2 PHKA2 HEXA TK2 SI ETFA PEX19 PANK2 GYS1 MRPS22 OXCT1 ADA LPL GM2A FH CPT1A NDUFA12 SLC25A4 ARG1 ALDOA GLUD1 PYGM OTC SLC2A1 QDPR RBP4 HLCS DCXR UMPS IVD PEX13 NDUFS7 FOLR1 CTSK PRKAG2 CTH HFE HPRT1 NDUFA1 NT5C3A MRPS16 UMOD CAT CPS1 SMPD1 PAH BCKDHB LDLR ALDH18A1 ACAD8 ABCB7 IDH1 GCSH BCKDHA ACADSB NDUFS3 NDUFA11 RRM2B ACAT2 LCAT MTHFR AGL CTSD UROD IDS PHKB PNP PMM2 AMT GAA GNMT SUOX NDUFS4 TUFM SDHA SLC25A13 FECH APOA2 CLN5 PGK1 STS ENO3 GBA1 NEU1 HMGCS2 RPIA ALDH7A1 GLB1 GCDH NOTCH3 APOB LIPC HPD HIBCH UPB1 ALDH5A1 SARDH NDUFAF1 ACAD9 ATIC NDUFV1 SLC5A1 AGA GNE PEX14 FAH NDUFS8 NDUFV2 ASPA DPM1 ASS1 GCH1 TCN2 ADSL NDUFA2 ALG2 HGD DDC SLC25A3 MTR HADHB DBT TREX1 NDUFS1 SPR GALNS OCRL DHCR7 KHK LCT PSAP PCK2 GBE1 APOE ACAT1 PDHA1 NDUFB3 ABAT ABCA1 MVK TH ATP7B NDUFA9 PEX5 CUBN BMP2 PDHB NDUFB9 GPHN LDHA HMGCL AHCY PDP1 GLDC GUSB
Column: 10545_2018_140_MOESM5_ESM.xlsx-Blatt1-Unnamed_2
Caption: with IEM-associated proteins in the eIEMi space. The resulting IEM drug-target network consisted of **5**  (XLSX 46 kb)

Genes (316): FADS2 ADRA1B PTK2B CHUK SULT2A1 ADI1 GANC FPGS CFTR NAGK AOC1 JUN ANXA2 RHOB HDC KCNH2 SDHD MAOA HDAC6 NT5E PPIF KARS1 PLD2 TUBA4A MAOB GAD1 C1QA COX5A PDCD1 TUBB1 PDPK1 S100B F8 ORM1 AMY2A PRKAG1 MTHFD1 PFAS ACAA1 TOP1 RRM1 PF4 NR1H2 MTAP COX6A2 GOT1 PGD C1QC CYP51A1 ABCC9 MMP8 ALAS1 ACSS2 RYR2 AADAT RARA NEU2 ASMT MTHFD2 IMPDH2 HTR2A PGRMC1 BGLAP ANXA1 ESR1 CYP2C8 SHMT2 AR SCN5A MAPK1 NOS3 ELOVL4 BRAF CROT FN1 PIK3R1 JAK1 CP COX7C STAT5B BCAT1 GMPS PTH2R GPX1 BCAT2 GCLM GCAT PPARD GSTK1 ADSS2 LYN LDHB SSTR5 CDK2 SLC1A5 PLA2G2E DAO ALK F2 PRKCD ARG2 PPIB ADH1A SDS SPARC ADSS1 IGFBP3 PTPN1 MTTP ACSL4 TF CASP3 MAP2 ACACA CRAT FASN PLA2G6 ALDH1A3 LIMK1 NR3C1 KCNMA1 RENBP ABL1 CYP2C19 TP53 MGAM BTK ENPP1 TARS1 GLRX GPX4 MT-CO3 CANX DPP4 MME HSP90B1 VDAC1 EPRS1 ATP1A1 S100A6 DLD C1QBP DGKG HSD17B1 ALDH1A2 CMPK1 EGFR NOS2 SDHB PEF1 GPX3 COL2A1 CYP17A1 HAGH NFKBIA FLT1 HSP90AA1 KCNJ11 GLRX2 COX7B PRKAA1 SHBG ATM HIF1A ADH1B PKM PYCR2 PDXK CYP19A1 SCARB1 PRKCE SULT1E1 PTPN4 MYC TYK2 CALR COX6C MAP1A APP AZIN2 KRT8 NR1H4 PDE4B TYMS ACY3 ACSS1 NFKB1 FADS1 BHMT SLC3A1 PRKDC F7 RXRA GRB2 PRSS1 CACNA1I PDE1A MAPT ASNS FGFR3 FGA IL23A COX7A1 GLRB SULT2B1 RARB LTA MCCC2 ACACB LIPF PLA2G2A SLC25A6 MAPK11 CANT1 PIM1 JAK2 AOC3 TPH2 VDAC2 MAPK3 PLA2G1B CALCR HDAC7 TNFRSF1B TGFB1 TUBA1A RPL3 HNMT S100A1 TUBB SDHC ALDH2 ATP6V1A AMBP SRC GPX6 OAT COX8A NFKB2 CES1 B2M MT-CO1 MTOR LRP1 HBA2 SLC25A5 SRI GPX2 SUCLG2 CYP1A2 ISYNA1 NNMT PON1 FARSB FYN PCSK9 BCL2 NOS1 CREB1 DRD1 ADH1C ALDH1A1 LYZ PAICS RAC1 XIAP KYNU ABL2 GABBR1 A2M PYCR3 IKBKB BHMT2 ACSL1 HMGCR COX4I1 THRB VDAC3 ADORA2A CAMK2G HDAC1 IMPDH1 LRP2 TYR MT-CO2 C4A SIGMAR1 RPS6KA3 ADORA1 VDR NT5C2 LCK SHMT1 MT-ND1 HSPA5 TPH1 RAF1 ACSL3 CD4 RRM2 GOT2 GSK3B FOS COX5B IGF2R OXCT2 NDUFC2 GSTZ1 PRKAB1 PRKAB2 GANAB ADORA2B METAP2 CBS PRKAA2 SLC25A10
Column: 10545_2018_140_MOESM5_ESM.xlsx-Blatt1-Unnamed_3
Caption: with IEM-associated proteins in the eIEMi space. The resulting IEM drug-target network consisted of **5**  (XLSX 46 kb)

Genes (424): EPHX2 DHCR24 L2HGDH FH ASPA NEU1 ALDOB PKLR LMBRD1 PEX2 LAMP2 CPOX HPRT1 APRT ACAD8 POLG2 PDHA1 B4GALT7 EBP ALDH3A2 ETFA SLC5A1 B4GALT1 FUCA1 YARS2 CLN8 AGL COQ2 HSD17B10 RBP4 PCCA MLYCD COX20 ALG9 PMM2 MMACHC SUMF1 GFM1 MPI RNASEH2B AGA ALB RPIA CLN5 PRKAG2 HEXA GLB1 MCCC1 PEX11B PEX19 MMAB GLDC COX15 SLC2A2 GCDH HFE SLC25A3 HEXB SLC25A12 LCT ABCD3 SLC25A22 ISCU DHODH ACADVL D2HGDH SLC7A9 MAN2B1 CTSK PUS1 MVK LRPPRC AMACR POMT1 PGK1 MAT1A ACOX1 B3GLCT PAH ACAT2 NDUFV2 SLC7A7 RNASET2 AGXT OCRL NOTCH3 PYCR1 NDUFAF4 GAA RRM2B SARDH RARS2 OTC PNPO CLPS NDUFAF1 TALDO1 IDUA POLG SLC25A15 MOCS1 UROS SLC19A3 FASTKD2 SDHA SAMHD1 ALDH4A1 LDLR TTPA NUBPL COA5 NDUFS4 GYS2 HPS1 DNAJC5 SURF1 PEX13 HMBS GUSB MCEE ACADS PEX12 NAGLU AIFM1 FMO3 LDHA DPAGT1 SLC25A38 ALG2 TAT NDUFAF5 HLCS TK2 GLYCTK GLA MOCS2 TIMM8A PEX1 SLC2A1 PEX14 ABCG5 UPB1 DBH STS NDUFAF3 OPLAH PGM1 ALDH18A1 PHKA1 ALDH7A1 GSS PYGM IDH1 MRPS16 NDUFA10 NDUFB9 MGAT2 GBA1 ACY1 TUFM CAT GNPTAB PEPD NDUFB3 ALG1 BCKDHA PDP1 HSD17B4 HPD ALDOA DNAJC19 MCOLN1 PDHB TREH ABCB7 NDUFS6 COA8 IDH2 TPMT SLC6A20 PYGL UMOD ARSA ASAH1 PSAT1 LBR GM2A CPS1 COG1 UROD G6PC1 TPP1 CD320 DBT TCN2 HYAL1 ALDH5A1 AUH DHCR7 CYP27A1 ATP7B SLC35A1 SMPD1 GCLC NPC2 HMGCS2 TUSC3 OPA1 SLC35C1 ARSB CLN6 TSFM EXT2 LARGE1 GALNS LIPC ARG1 ETHE1 AGPS SLC6A19 SPR IDS GCSH PHKA2 GHR TH BCKDHB FTCD TYMP FOLR1 ATIC DDC MTR SYT16 SLC35D1 ALAS2 PNP NSDHL CTSD FAH DPM1 SGSH PGAM2 MRPS22 APOE PFKM SI BCS1L PHYH COX10 FECH NDUFA11 NT5C3A FOXRED1 ACADSB ALAD OXCT1 PEX26 GPHN NDUFS8 GNPAT NDUFA9 ABCG2 LCAT ADA AHCY ACAD9 AMT AASS CLN3 GGT1 MMUT APOA2 GRHPR ALG8 SLC6A8 ABCD1 COG8 DARS2 GCH1 TRMU FKTN ASL ACAT1 PDX1 HAL GALE AMPD1 ABCB4 APOA1 GATM ATP6V0A2 MANBA PHKB PC MTHFR APOC2 GALC TWNK HADHB DPYD PEX3 PANK2 NDUFV1 POMGNT1 GNE CTSA NDUFS7 IVD UMPS LPL ATP7A ABCA1 SUOX ATP8B1 ASS1 SLC22A5 CTH DLAT PEX16 GAMT CETP ABCD2 SLC37A4 GNS SLC25A13 PEX5 ATPAF2 PTS LIPA NDUFA2 HGSNAT SLC17A5 MTRFR GALNT3 NDUFAF6 PEX7 FKRP PPT1 PRPS1 DGUOK PSAP NPC1 ETFB CPT1A SLC25A20 NAGS ABCB11 MTRR ABCG8 ALG3 ALG6 BTD GNMT AMN HGD UROC1 SUCLG1 PRODH SLC25A19 SLC39A4 HIBCH COX6B1 CTSC OGDH KHK HMGCL PNLIP GALT SUCLA2 ITPA TCN1 PEX6 FBP1 DHTKD1 ETFDH TREX1 NDUFS2 COG7 PPOX PCCB SLC36A2 EXT1 GALK1 BMP2 ALDH6A1 GK SLC46A1 TRPM6 ADSL NDUFS3 ENO3 SDHAF1 PHGDH PCK2 MMAA ABAT SLC25A4 VKORC1 CPT2 APOB DCXR ALG12 GYS1 NDUFS1 NDUFA12 GBE1 NDUFAF2 CTNS GLUL PEX10 NAGA GLUD1 ACADM NDUFA1 PIGM OPA3 CUBN DPYS XDH SEC23B COX14 LFNG QDPR
Column: 10545_2018_140_MOESM1_ESM.xlsx-Blatt1-Genes_associated_with_an_IEM
Caption: As a platform for network medicine analyses, Menche et al (20**1**)  (XLSX 63 kb)

Genes (1970): ACSS2 PNLIPRP2 MRPL54 NOS1 NDUFB1 BRF2 BHMT TCP1 LGALS3 RPL12 UEVLD PFKP HSPA1B EIF3A HBA1 CLTC QTRT2 IGSF21 SYNCRIP PRSS3 PTPRC GDA TRADD BANF1 SOCS2 ALK RNF126 NOS3 SF3B3 HOXA3 RECK STAMBP SULT2B1 ANXA7 TRIM27 MTAP SLC4A5 AICDA GOLGA5 NAP1L1 CHKB ACOT8 EIF1B RAB1A OSTF1 IGF2BP1 MED4 FOXO1 B3GNT7 HNRNPD RPL18 TARBP2 DPP4 LIMK1 NT5E NDUFA3 RPSA LDLRAP1 TSC22D4 MRPS9 ACSL5 NAGK EPB41 UGT2B7 TARS1 AGMAT ITGA2 COX7A2 NFYC MTTP TF HGS MDH1B RPS3A RPE65 ITSN1 CYP1A1 SUMO4 SRC APPBP2 TRPM7 DISC1 RPS29 DTX2 COX6B2 SH3GL1 SUFU MYLK3 BCAT1 GALNT5 PCIF1 KRTAP10-1 BEX3 PFKFB2 TMEM39B TCF4 MRPL48 RAD54B TRIM21 CCDC14 OTUD5 CDCP1 MAN2C1 ITIH1 PRKAB2 BCL2L1 APOC1 PPIB KRT13 MAN2A1 NAXE ST6GAL1 ALDH1A1 HNRNPC AK4 AHCYL1 KIAA0232 ELOVL4 PTPN6 STK16 PCMT1 PRM1 MRPL45 PRKAR2A NT5C SLX4 HBA2 NR2F1 MRPL30 TRAPPC11 KGD4 SLC25A6 CANX DDX20 KYNU A2M USP30 ZHX1 BGN ABCF3 PTK2 BRCA1 PLSCR4 COX4I1 UQCRC1 MYCBP GH1 DDB1 AK7 COX5A ARHGEF12 UBQLN4 S100A6 TGFB1 PCED1B SLC25A11 BAX KRT9 TNFRSF1B ATP6V0A4 NDUFA8 PLD2 SCARB1 PDCD1 SIAH1 RANBP2 TNFRSF10D RPL17 RAB26 GAL3ST1 SRP14 B3GAT3 ENG UQCRC2 AP1M2 SNRPA SPRY2 FUNDC1 ATF7IP CHGB PDIA3 CRAT CAPN1 SOCS1 GRN CECR2 GNAS DRD1 CSNK1E RRP1B RPL38 DEDD CAMK2D RCC1 IGF2BP3 DCTN4 PMM1 HAGHL HADH DLST PSMF1 MRPL33 ETS2 CISH CDC73 POU2F2 STAM MRPL36 DHX9 FADS1 SFN NT5C2 BDH1 PHB1 FABP4 PABPC1 JAG2 RPL39 ELAVL1 IGFBP3 UPF3B RPL36 RENBP MRPL27 NAMPT SLC2A4 NOS2 TFR2 RARA AGO2 MRPS17 ANXA2 COL2A1 MAST1 CDK5RAP3 NHERF1 HRNR MRPS31 GCN1 SP110 PDPK1 CNOT1 PIAS3 GNL3 CD4 KRR1 SIGMAR1 FBL LYZ ENTPD1 NME6 ZRANB1 CFTR TP73 PDK3 MTHFS MIA2 CDK11A DLL1 SNU13 CBY2 POLR1A PSEN2 NUDT18 MRPL35 ECHS1 UPP2 TPH2 COPS5 MRPL55 RPL28 DMGDH RAPGEF6 BCL2 NRBF2 TUBA4A MTIF2 CD53 RBPMS MDFIC FLG2 IDO1 MED25 PXN AP2A1 CP SQSTM1 EIF2D GRB14 SERPINB13 CYP17A1 SH3GL3 H1-10 ZSCAN16 PPCS GEMIN2 PTPN12 UQCRB MRPL20 MKRN3 FOS GJC2 HSD17B3 IL23A MRPL3 RPL15 FHL2 THRAP3 NT5M MAPK10 CROT MRPS5 PPARGC1A GC RBPJ ECSIT UBE2E2 BRIX1 USP22 MAX PLTP VAMP7 RNF149 GUCD1 CELSR1 NFKBIB NME4 TELO2 MGLL PTPN2 KLHL12 NPM1 RPL9 MATR3 ENTPD6 ZNF250 PDHA2 UQCRQ RPS3 TNFAIP3 MGAT3 RAP1B MCCC2 ANKRD40 KIF23 MED24 SNTB2 ILF2 PRDX3 ATG7 ACAD11 MRPS18C POLR2H NCOA6 PHF5A HPS4 PRPF4 C1QC GPAT4 APC MCAT FADS2 B4GAT1 ACAA1 MRPL22 PRR13 RPL23A DTYMK CRK COG2 ANXA11 ROBO3 PRDX2 MRPS10 CD1B USP49 GPX1 MAOB FATE1 GCAT CDK1 WWC1 COX4I2 CPSF7 KARS1 DAO BABAM2 MGAM RPS27 SFI1 KRT5 STAT3 RBCK1 DICER1 ADH5 RIMS2 DPYSL5 SLC25A5 UBC PFKFB4 EBNA1BP2 CMAS TRIM42 DCD SMAD3 CASP3 HSPD1 CYC1 SLC35E1 FNDC5 TNS3 MRPS7 CAPRIN2 IKZF1 PDE4B PRAG1 COX7A2L BABAM1 RAB14 RECQL5 PHC3 SFXN4 MT-CYB TBL2 RPL4 PDZD11 PPP1CA PLCB1 HSP90B1 TSC22D1 SAFB2 CRAMP1 PTPN4 RPS15A CCDC172 TOMM20 KLK3 KRT16 NDUFAB1 MAGED1 ACTR2 ACSL1 HAGH KRT31 EIF3M MOV10 RBMY1A1 NIPSNAP3A EXOSC4 HNRNPM APOL1 S100B HR SPARC SUMO3 DENR PLA2G5 SNCAIP OSBPL10 NBN BPGM SNCG RPL10A H2AX CYP2C19 HK2 IPO13 NOG SP3 ALDH2 GRB2 SNRPB TNIK MED17 CRB1 ZIC2 NELFCD PHYHIP USP3 HDAC1 MTHFD1 FNBP4 PACSIN3 AADAT CUL1 CES1 HSPA1A CYP19A1 LMO7 LRPAP1 HSD17B7 EEF1A1 GSTZ1 IRF3 CALCOCO2 MAPK8IP2 PAM16 CHD3 SLC3A1 ENO2 SFPQ ANPEP DLX4 NR2C1 RPLP1 CCL21 ADH1B MYH1 S100A1 MRPS23 AOC1 CTNNBIP1 MRPS24 ENGASE KRT10 CALCR SRGN ADH7 HNF4A PSMA1 ZIC1 MACF1 PSMD13 PON1 AK5 LRP2 NSG2 ATP1B1 ERG28 NTAQ1 AMY2A LRIF1 OTUD7B MOCS3 ING5 ALDH1A3 COG6 CST7 RIBC2 PWP1 MRPL4 SYNE1 GMCL1 CTSL U2AF2 FGFR3 ARL6IP4 H1-3 VIM GEM RPL19 YWHAB USP20 EIF3I KRT6B HK3 PCSK9 AACS PGRMC1 PHB2 LHX9 BBC3 RPS7 PGM2 NUDT5 DAB1 IHO1 LALBA CDK5 KRTAP10-8 MEF2A MAPK6 SNTB1 ATR NR2C2 MRPL40 FAM169A ACOX2 MRPL17 WDR20 HNRNPUL1 MMP8 MRPL43 MID2 DLG2 HSPA5 ALDH3A1 UBE2E1 PCDH1 ACSM1 PTPN9 AMY1A PTH2R KAT2B TPH1 KRTAP10-3 MGP CSNK2A1 DLG3 NME2 ATM GOPC POU2F1 DHX30 LYAR GPX6 LUC7L2 ZNF148 ATP6V1E1 PINX1 RACK1 SULT1A3 BMP4 PDCD4 RPL6 HLA-C COPA PCNX4 MT-ND3 PKP4 RANBP9 POLR1C COX7C EIF3G NR4A2 LDHC CBL PFDN1 DLD MED15 TRMT10C GDF9 RPS19 SKIL SERTAD1 DDX47 SEC61B UBE2D1 MTOR PTGR3 RPS13 OTOP2 ALDH9A1 TXN2 UBE3A SDS CFB UBE2Z CENPP GABBR1 UGT2B17 PIAS2 GTPBP4 STC2 EMG1 ATP6V0A1 PF4V1 MAP1LC3A CMPK1 PHKG2 YWHAZ RPS6KA3 AP4E1 MRPL39 CDK19 XRN2 NIPSNAP2 SHMT2 ACYP2 CAV3 ADORA2B AGO3 LIPG LCN1 TRAF6 UPF1 RPS12 COX7B XRCC5 SLC25A10 RASSF5 PTPRK ENTPD5 CKMT1B RGS20 RPLP0 PTPN22 TRAP1 HNRNPF ARG2 RPS20 MAML2 PIAS1 CDA SUMO2 MRPL19 CYP2C8 NCOA3 SH3GL2 PGD HMGCR KNG1 XRCC6 C4A MPDZ FKBP4 IKBKB EXOSC2 PDZK1 ADI1 SPEF2 MAP1B IKBKE SORBS2 HIBADH NR2F2 PDLIM4 EEF2K MGAT4B RPL27A PTPN5 SERTAD3 MAPK9 AR EIF4A2 KRT1 GPX4 CNTF ARHGEF9 PNKP PTPRJ RNPS1 ACSS1 MDH1 ACP6 CNRIP1 CLU XPC KRTAP4-2 FEZ1 PLA2G1B AGO1 PRRC1 MRPL46 PAK2 RAB8A SLC27A2 GRB7 DYNC1I1 PAK1 CREB1 VDR DHRS2 SH3BP5 STAMBPL1 ADSS2 RPL21 GOT1 DUSP7 HADHA RPL13A MRPL14 MRPL50 IMPDH2 SETDB1 DDO CDC45 PFN1 MRPS12 APOC3 PPBP RIPK3 PTPN1 SNW1 IFNA4 PTCD3 GFAP SH3GLB1 PELP1 CD40LG NDUFA7 PRDX1 ZNF76 CALR NDUFS5 FADD SYNE4 FXR2 BMPR1A GRB10 PRNP RPN2 AKTIP ESR1 IREB2 ATP5F1C BMPER XRN1 CLEC4G NOLC1 INS NCOA5 ILK PAICS LRRFIP2 MRPS18A LXN PIK3CG MRPS15 ACYP1 NCALD ADISSP MLH1 PTK2B CBFA2T2 PCBD1 MT-ND2 ATP6V1H LDHAL6A NDUFB5 SMAD9 TP53 CCDC47 NDUFB8 RAB25 FANCI RPN1 MAGT1 ATAD3B MED7 UGT2B4 SCLY IPO4 RAB5A VDAC2 MRPS27 NOP58 SULT1A1 PSPH ADRM1 CDC20 BCAT2 PIP5K1C NEUROD1 HNRNPH1 NHERF2 EIF3E NFE2L1 COX8A BANP DNTT MRPS14 CYP1B1 AOC3 PIM1 SACK1C COX6A1 HNRNPDL BBS4 AHSA1 UGT2B28 RPL18A SSRP1 SYT14 HPR MED14 SUMO1 TNFRSF1A AFG3L2 PRKG2 ARF6 CD2BP2 NFKBIA ALDH1A2 MRPL12 NBPF10 DTNBP1 PELO RUNX1 ACSL3 ACVR1 GANC PSEN1 VHL FGA ATP6V1A RPL14 RPL31 RUVBL2 MARK2 COG3 DNAJB1 PLA2G12A PHC2 BGLAP MAGEA6 PDLIM3 MED26 PSMD14 SULT2A1 CBX1 TUBB MYH2 IRAK1 MDM2 ARRB2 SSBP1 LYN HIPK3 LRP8 TNFRSF10C PPIF ACY3 PLCG1 STOM APOA4 PPARD ALG5 MAFA LIN7B PDK4 SEC61A2 SRPK1 GMPS SNRNP200 LSM1 MME B2M ATG16L1 USP15 MEIS2 SPG21 SEC24C PBX1 TRIM63 MRPL41 RBM10 UQCR10 GH2 CMBL AGPAT3 NDUFA13 PGK2 HNF1B EMD PCK1 ANXA6 ATG5 EGFR RPL37A PXMP4 OXCT2 TGFB2 SIRT2 MAML1 EBF1 CHRDL2 DAB2 UBE2B GTF3C4 CANT1 PYCR2 ALDOC NME1 DDOST MAPK14 PTPN3 ECH1 SBDS ANXA1 PDIA4 PFKFB1 PKM ENTPD2 LAT HTR2A MAFF ATG101 MS4A7 TFCP2 SKIC8 NUP62 NEU4 RAB35 PFAS IPO9 COX6C CYTH2 TKTL2 SIRT3 TNK2 RUVBL1 RPS11 KRTAP10-7 RPH3A MAP3K3 SNUPN CDKN2A CLYBL AMY2B MRPS11 USP32 GANAB NR3C1 METAP2 MT-ND4L RPL24 NT5C1B AHSG DAD1 ST3GAL1 PLA2G2F CRMP1 MRPL32 STT3B USP4 JUN MAML3 CKM AGPAT4 MRPS25 ME2 RPL5 TXNDC2 SNCA DUSP23 ADSS1 STAT5A STAT5B NFKB2 MRPL2 GTF2B CYP2F1 MTHFD1L GMPPA ATP1A1 MED1 SCYL2 RPS24 NIF3L1 PRKCD ADH1A AEN BBS2 IKBKG TKT MPP3 DAP3 VCP ADAMTSL4 CMSS1 ATP5MF PTPRH MRPL24 COPS3 AGPAT5 PGAM1 LDAF1 RELA WNK1 NDUFC2 MVD GNAI2 FAF1 PLA2G10 MSH2 PPP2R2B KPNB1 MYH9 SDCBP TYK2 GCC1 GABARAP HPX CSNK2B GPD2 MAPK13 PRPSAP1 HDAC6 NOTCH1 ASNS CHMP1B TMEM54 RPL13 CYP1A2 HIPK1 RAN YWHAG ARAF SLC25A17 KRTAP10-5 AKAP8L LOXL4 MRPL28 EIF4B DDX21 RPL7 NUDT3 MAP3K14 PLA2G6 SOD3 MRPL47 YWHAQ MYL4 MT-ND6 OR3A2 NONO RPL29 KRTAP9-2 ST3GAL4 RAB6A GTF3C1 PRTFDC1 CABLES1 RPL36A MT-CO1 KRT6A FOXP2 SSTR5 PDHX SLC34A1 RNF167 PCNA B3GNT3 HDAC7 ADORA1 BTK SSR4 TLR10 NDUFV3 PIGX HNRNPU FLOT1 DHX15 LRRC4 IAPP SCN5A NDUFA6 DDX18 FCGRT GAPDHS GIPC1 NFKBIL1 LACTB CNMD PFKL FBXW11 NFKB1 MAP7D1 YWHAE ENAH FUCA2 JAG1 GRAP2 OAT SOD1 PEG3 MDH2 ALDH3B1 ARNT KRT40 NOA1 PLA2G2E FKBP7 ALAS1 PCBP2 UBA5 LIN7A SART3 CAMK2B RPL27 MRPS6 EPRS1 CYB5D1 SCGB1A1 CYP4F8 MED29 UNC45A SMARCC2 NCK1 EIF2B4 RPE RPL22 MED23 DNAJA1 FPGS GK2 CBX3 PID1 LRRC59 TGM2 GEMIN4 G6PD AIMP2 MRPL15 MAP3K7 MAP2 DTNB MRPL21 DDA1 ZBTB16 CLDN19 GYG1 RHOB ALDH3B2 RBM28 APLP1 ST13 KRTAP4-12 PAXIP1 RBBP6 SACS JARID2 SDHC EIF3C HNF1A TOR1A ITGB3BP ELP1 RANBP3 MYEF2 PFKFB3 SEC61A1 NFIC ACTB CCNA1 TRIM55 POLR2L PRKAA1 FOXA2 HNRNPL TTR JAK2 MRPS28 AP4M1 ABCC9 PF4 CNDP1 AGPAT2 KYAT1 PALB2 NDUFB10 NEK6 HSP90AA1 DPM2 PRKACA PHETA1 COX5B RPL3 SPATA31A7 POLR1E CCDC90B TOP1 MCF2L CTSB B3GALT6 RIPK2 ORC4 FASN NME7 DDX24 ETV4 BIN1 SAXO1 TUBA1A STAM2 ARHGEF7 ENPP2 MAP3K10 PRKAG1 CEP44 PAK5 ADH4 COIL SRGAP2 SMURF2 UQCRH CDC37 PRKACB JUND IGF2R NR1H4 MTF1 RRM2 ACTN1 DERL1 NMB BRAF MED8 OSBPL9 BEND7 CBS RBM48 ACO1 TNPO1 MRPL37 ABL1 UPF2 USP19 MAP1S TUBB1 TRIP6 FOXO3 LZTS2 TK1 C1orf50 TCF3 EIF4A3 SDHD IGFBP4 PRPS2 OR8D2 ST3GAL3 HSPH1 NPEPPS ACSL4 PYCR3 GALK2 ZNF232 NDUFC1 NLRP1 CENPU GDPD5 NUCLEOLIN PYGB PMP22 HSPA9 MAPT GUK1 AUP1 B3GNT2 EIF3D ILF3 LDHAL6B PTPN11 ECHDC2 PRB3 PIK3C2A CDK2 B3GNT8 RPS8 NAT10 UBE2I TTC1 MRPL1 TIMM13 DCC LIPF THRB TIMP2 GLRB TFAP2A RARB RPS15 OPTN BACE1 AZIN2 GYG2 NDUFB6 HMGCS1 LDHB CFD SC5D FYN CATSPER1 TFRC CAND1 PDXK INPP5K U2AF1 EHHADH SREBF2 RTF1 DUT RPL32 GCLM AK1 SF3B2 HAP1 SF3B6 PLSCR1 MYOC PAWR ATXN1 DNAJA2 SERPING1 IFIT3 CAMTA1 DCTD CRYAA RWDD2A DMWD CDC42EP3 HSP90AB1 DPYSL2 SCD EXOSC10 DDX3X POLR1G MAN2A2 GOLGA2 RYR2 USP50 ELF3 FBF1 RASGRF2 PNKD ZBED1 PDE1A MRPS34 BTN1A1 PIK3R1 ACACA LBP MED13 SKP1 MT-CO3 TMPO COX6A2 SHBG UGT1A10 ARHGEF11 DHDDS IQGAP2 ORM1 F8 KASH5 TLN2 LEO1 AHCYL2 MAPK1 SNTA1 PSTPIP1 NDUFB2 TEX10 ENTPD3 SH3GLB2 MYBBP1A DYNLL1 MCM7 MYB FLAD1 LCK TIMM17A IDH3A MRPS26 CD36 LDHD CACNA1I UXT ADRA1B BCKDK MRPS2 CEP70 AGO4 THAP10 FBXL13 SYVN1 MRPL11 GZMA CDC42 MOCOS MED6 PRODH2 NFE2 SGO2 UPP1 XYLB B3GNT4 JOSD1 FBP2 IGDCC4 GAPDH COXFA4 ASCL1 KPNA2 CKAP4 FOXA1 GLRX TYR ARRB1 BHMT2 AGPAT1 RPL8 MAOA MYC TOMM7 RPS18 PPID RIF1 RPL7A GSN RPS10 MRPL42 RXRA MRPL18 EEF2 IKZF3 NME1-NME2 HSD17B2 NLRC4 RPL26 MRPS30 PAK1IP1 UTRN NEU2 RPS27L KCNJ11 UFD1 PDCD2 SHC1 MRPS18B RPL35A MT-ND5 KRTAP5-9 KRTAP10-9 SCAF1 RABAC1 HLA-B AP2S1 ABL2 ECPAS SSR1 DMRTB1 SDHB SLX1A AMY1B TUBGCP4 MRPS35 HNMT TNNI3K SMAD2 COX7B2 ATP5F1B SNX17 TSG101 RRM1 FANCA DGKE PLK1 DPYSL3 PHKG1 PNLIPRP1 KCNH2 NNMT LTA KCNMA1 YBX1 PABPC3 ETS1 NDUFB4 CEBPA TKTL1 ABCG1 CKB ACO2 ZNF292 CYP51A1 PRKAA2 ZNF143 PA2G4 GCNT3 OBSL1 PRSS1 RPS6 ADH6 HNRNPH2 GOLGB1 CREB3 RPL10 CST3 ABCA6 TYMS RNF183 LMNB1 APOF NOL12 IMPDH1 OR2T6 NHLRC1 PHOX2A PRADC1 HSD17B1 OSBPL5 FN1 TFE3 CDKN1A FMR1 VTA1 RSL1D1 SP1 HSD17B8 KMO SERPINA4 RPLP2 HNRNPA2B1 SF3B1 HNRNPA1 SGTA ATOX1 EIF3K CMTM5 C18orf32 CASP8AP2 GPX3 MLF2 UBE2A NEFM FARSB RPL30 TRIM23 TRIP13 SHMT1 REST SOCS3 PTP4A3 ENTPD4 WRAP73 CLCA2 FPGT MRPL34 SORD JAK1 MRPL51 EIF6 GTPBP3 PRDM14 RNF208 GCHFR SERPINB3 COG5 MYH10 XPOT FTSJ1 TNFRSF14 LRATD2 ACVR2A CLNS1A HUS1 NHERF4 DEGS1 APP HAX1 GABARAPL2 SLC1A5 MED12 EEF1B2 USPL1 FLT1 MTHFD2 RPS16 SLX1B RPS23 RPS6KA5 CDX2 MPG APOD DHX36 MRPL16 SIRT1 PDK1 KRT15 COPS6 COX8C ASMT VDAC3 ADH1C PLA2G4F PLEKHF2 NUDT9 NCOA2 ACP2 GATA1 ADHFE1 AOX1 PHETA2 MRPS21 ITGB5 RPS14 HACL2 PRORP MRPL49 AMY1C PEX11A ENPP3 MGAT4A HES1 HSD17B12 PEF1 USP13 CAMK2A GPLD1 MRPL44 SULT1A2 RADIL TCOF1 MAP1LC3C SCP2 H2BC14 LAS1L HSPA8 LRP1 ZNF471 RBL1 WDR18 RPS17 ARL6IP1 GAD1 TTN NDUFB7 KRT14 PRKG1 PDK2 COL6A2 DIMT1 LSM8 TNKS2 CDH1 RPL35 GPAM ARHGEF6 UQCRFS1 PGM3 TG IFT20 BRCC3 GREM2 ZBTB14 CFHR1 POU3F2 CBX5 DPM3 MRPL53 GCK SNRPN IDH3B IMMT CFLAR FAM90A1 PRPF8 MT-ND1 SETX AGTRAP ETF1 NUP93 PRPS1L1 NOTCH2 MARCHF9 RPA1 CHMP2B DCP2 NDN SAA2 RTN4 MT-CO2 CHUK RELB CAMK2G TM6SF1 XPO1 EXOC6 ZNF772 HDC RLF JPT2 IPO8 UQCR11 PRKAB1 NME3 RESF1 TDG ARR3 PSMD3 USP16 RBL2 DIP2A RNF32 COX7A1 MPST F2 CIAO1 ATP5F1A TDO2 USP53 MECP2 TIAM1 ANKRD13A IDH3G NDUFB11 MAPK3 SLA2 SRSF10 TAX1BP1 PMVK TAB1 GSK3B TOM1L1 MAPK11 SEC24D SLC9A8 VDAC1 FYCO1 GOT2 MYH14 MRPL52 PLA2G2A USP21 SOD2 LDB3 SLC3A2 RBKS GK3 TP53BP2 ACTG2 C1QBP CSTB CREBBP MAP1LC3B GARIN5B PDZRN4 NDRG1 RPS5 CASP4 CEP126 LIN7C SOSTDC1 GORASP1 TFB2M SGK1 OTUD4 CDR2 MCC RAF1 HP HMOX2 C1QA MRPL10 REEP6 SMN1 MAP3K1 NMRK1 DDIT3 GPI RPL11 CTR9 POLR1D HMGCLL1 COG4 CLEC2L MAP1A IRS1 ACSL6 DLG5 EIF3B UGT1A8 RPL23 SRF F7 NMI PHLDA3 HK1 KAT5 BBS7 ARPC3 ELOC DMD REL MYL6 FHIT PRKACG GNGT1 MAGEA11 RAC1 TTPAL EBPL RPS4X NPHS1 ALDH1B1 ASCC2 ADORA2A BCAR3 GORASP2 FUT8 AMBP POLR1B RPS9 SMPDL3A AOC2 USF2 NFE2L2 EFHC2 ENO1 ST3GAL2 CFH MRPL13 SPAST SRI XIAP MRPL9 NUDT1 SPOP UIMC1 NECAB2 ATP1A3 ISYNA1 SULT1E1 QRICH2 PRKDC ENPP1 FAM9B RABGGTB BMPR2 DDX5 PTPRB AP1M1 MAPKAPK5 WDR77 ESYT2 ACAD10 SUCLG2 POMT2 BBS1 TLE1 SORBS3 LEF1 HKDC1 LAMP1 HYOU1 OXA1L TMEM33 GPX2 SHANK1 VLDLR GSTK1 MT-ND4 NDUFA5 MEST PRKCE HEBP2 RPS2 MRPS33 PRMT5 ELN PLA2G2D GABARAPL1 ZNF326 DGKG GLRX2 PARN RASAL2 PLAG1 RAB5IF MAPKAPK2 HMGA1 NR1H2 GMPPB TFAM EWSR1 CD59 SNRPB2 KRT8 HIF1A LNX1 AMPD3 ACACB AK2 DYNLL2 BMPR1B CKMT2 MRPL23
Column: 10545_2018_140_MOESM2_ESM.xlsx-eIEM-noIEM-nodes_csv-Unnamed_2
Caption: order interaction partners and additionally included interactions within this set of proteins (Suppl. Table **2**)  (XLSX 156 kb)

Paper: PMC5959957
